Gene lists read by software from the paper's tables and supplementary files (Rummagene). Names were converted to human gene symbols, whatever the organism studied; row order is not kept.

Genes (194): AASS, ABHD14A, ABLIM1, ACP5, ACTN1, AFM, ANXA5, APEX1, AQP9, ARL6, ATP13A1, BANF1, BCL2, BMP7, C2CD3, CCR7, CCT6A, CD247, CD7, CD8A, CDK4, CMTM7, CNDP2, COX16, CRTAM, CSAD, CTNNA1, CXCR3, DDX21, DNAAF10, DNAJB2, DUSP1, DYM, EEIG1, EGR1, ELL, ELOVL5, ENTREP3, EOMES, EVL, EYA2, F2R, FAAH, FBL, FOSB, FOXN1, GALK1, GALNT10, GALNT11, GART, GATA3, GBE1, GLO1, GOSR1, GPR65, GRK6, GSTK1, GSTO1, GTF2H4, GZMM, HDAC7, HEXA, HM13, HPCAL1, HSD17B10, HSD17B11, HSD17B8, HSP90AB1, HSPA1B, HSPE1, HYOU1, IFNAR2, IFRD2, IGBP1, IKBKB, IL6R, IL7R, ITGB7, ITK, ITPKB, JUND, KARS1, KCNN4, KLF4, KLF6, KLK8, LAMP1, LARP1, LCP1, LDAH, LDHA, LMO4, LUC7L, LYSMD2, LYST, MAP2, MAP3K5, MCCC1, MEOX2, MKRN1, MOGS, MRM3, MRPL23, MYC, MYH11, NFKBIA, NGDN, NOP56, NR2C1, NRCAM, NSG2, NUDT3, PATJ, PCBP1, PGM1, PHPT1, PHYH, PIGX, PIM2, POLR2H, PPIE, PPP1R15A, PRDX6, PRSS12, PRSS23, PSMB10, PSMB9, PSMD6, PSME1, PTPRG, PWP1, PYCR2, RAB3D, RABAC1, RBM17, RFLNB, RGS10, RHBDL3, RNF38, RPL10, RPL14, RPS3, RPS5, RPS6, RPSA, RRP1B, SATB1, SBF2, SCARB2, SELL, SESN1, SHISA5, SLC10A1, SLC11A2, SLC12A7, SLC8A1, SMAD1, SMAD7, SMYD2, SOCS1, SOCS3, SOX5, SPRED2, SPRYD7, SRPK1, SRRM2, SSBP2, STAM2, STIM1, STX18, TBCEL, TCF7, TDRP, TIPE1, TLR6, TMEM126A, TNF, TNIP1, TOB1, TSPAN31, TSPAN6, TTC27, TTC7B, UBALD2, UBAP1, UBL4A, UFD1, USP18, USP3, VKORC1, WDR83OS, XDH, YES1, ZFP36
Column: elife-70989-fig6-figsupp1-data1.xlsx-Figure_6-FS1-source_data_1-KAECH_DAY15_EFF_VS_MEMORY_CD8_TCELL_DN
Caption: Source data for Figure 6—figure supplement 1A-D

Genes (84): APEX1, AQP9, BANF1, BCL2, BMP7, CCR7, CDK4, CTNNA1, CXCR3, DDX21, DUSP1, ELOVL5, EOMES, EYA2, F2R, FBL, GALK1, GALNT10, GALNT11, GART, GBE1, GLO1, GSTK1, GSTO1, GTF2H4, GZMM, HEXA, HSD17B10, HSD17B11, HSP90AB1, HSPE1, HYOU1, IFRD2, IGBP1, ITK, KARS1, KLK8, LARP1, LCP1, LDHA, LYSMD2, MRM3, MRPL23, MYC, MYH11, NOP56, NSG2, PHPT1, PIM2, POLR2H, PPIE, PRDX6, PSMB10, PSMB9, PSME1, PWP1, RBM17, RFLNB, RGS10, RHBDL3, RPL10, RPL14, RPS3, RPS5, RPS6, RPSA, RRP1B, SATB1, SELL, SESN1, SMAD1, SMYD2, SOCS1, SOCS3, SPRED2, SPRYD7, SSBP2, TDRP, TIPE1, TLR6, TMEM126A, TTC27, USP18, YES1
Column: elife-70989-fig6-figsupp1-data1.xlsx-Figure_6-FS1-source_data_1-Unnamed_4
Caption: Source data for Figure 6—figure supplement 1A-D

Genes (186): ACTB, ADAM8, ADCK1, ADCY6, AHNAK, AHRR, AK3, ALCAM, ALDH2, AMFR, ANXA1, ANXA2, ANXA4, ANXA7, APOBEC1, ARPP19, AURKB, BATF3, BLK, BLNK, C1QTNF12, CARHSP1, CASP3, CCDC28B, CCDC93, CCL1, CCR2, CCR6, CD180, CD19, CD22, CD244, CD38, CD4, CD40, CD47, CD74, CD79B, CD81, CD86, CD9, CDCA8, CDKN1A, CFP, CHD7, CHEK2, CLCC1, CLPS, CMBL, CMC2, CREBRF, CTSA, CUZD1, CXCR2, CXCR5, CXXC5, DENND5A, DOCK5, DSPP, EBF1, EEA1, EGR2, EMP1, ENPP1, ENTPD1, ENTPD2, ENTPD6, FADS1, FAM89B, FAM8A1, FANCM, FCGR2B, FOXA3, GABARAPL1, GALNT3, GJA3, GMFG, GNAI2, GOLGA7, GPD2, GZMA, GZMB, HDC, HHEX, HK2, HP, HS2ST1, HS3ST1, HSPA2, ID2, IDH3A, IFITM3, IGF1R, IL18RAP, IL1B, IL1RN, IL4I1, IMPA1, IRF5, IRF8, ITGAV, JARID2, KCNA4, KIF22, KLRD1, KLRG1, KMT2A, KMT2E, KPNA2, KRTCAP2, LACTB2, LAMC1, LAPTM5, LAT2, LGALS3, LITAF, LMO2, LXN, LY86, LYL1, MAD2L1BP, MAN2A1, MBD4, MECR, MED12L, MEMO1, MFHAS1, MRPS15, MRPS24, MTM1, MTMR1, MTNR1A, MXD4, MYADM, MYB, MYL4, NAPSA, P3H4, PABPN1, PAM16, PHF13, PIAS3, PLXNB2, POU2AF1, POU3F2, PPL, PPP3CA, PRKCB, PRR5, PSMD8, PTGER3, RALY, RBX1, RECQL, RECQL5, RGL1, RGS5, RHD, RNF14, RORA, RPL30, RPS6KB1, RSU1, RYR1, S100A8, SLC4A1, SLPI, SMC4, SORBS1, SVIL, SWAP70, SYK, TBCE, TBR1, TCF4, TIMM10, TNFRSF8, TNXB, TTC14, TWSG1, VMP1, VPREB3, WASF2, WNK2, ZC3H12C, ZPBP
Column: elife-70989-fig6-figsupp1-data1.xlsx-Figure_6-FS1-source_data_1-KAECH_DAY15_EFF_VS_MEMORY_CD8_TCELL_UP
Caption: Source data for Figure 6—figure supplement 1A-D

Genes (63): ADAM8, ALCAM, ALDH2, ANXA1, APOBEC1, BATF3, BLK, BLNK, CCDC28B, CD180, CD19, CD244, CD4, CD74, CD81, CD86, CFP, CMBL, CXCR5, CXXC5, DENND5A, EBF1, EGR2, EMP1, ENPP1, FAM8A1, FANCM, FCGR2B, GPD2, GZMA, HHEX, HSPA2, IFITM3, IL18RAP, IL1B, IRF5, ITGAV, KLRG1, LAMC1, LAT2, LITAF, LMO2, LY86, LYL1, MED12L, MFHAS1, MTM1, MXD4, MYADM, NAPSA, PIAS3, PLXNB2, POU3F2, PRR5, RGL1, RYR1, S100A8, SLPI, SORBS1, SYK, TCF4, TNFRSF8, ZC3H12C
Column: elife-70989-fig6-figsupp1-data1.xlsx-Figure_6-FS1-source_data_1-Unnamed_15
Caption: Source data for Figure 6—figure supplement 1A-D

Genes (84): FAU, MRPL13, RPL10, RPL10A, RPL10L, RPL11, RPL12, RPL13, RPL13A, RPL14, RPL15, RPL17, RPL18, RPL18A, RPL19, RPL21, RPL22, RPL22L1, RPL23, RPL23A, RPL24, RPL26, RPL27, RPL27A, RPL28, RPL29, RPL3, RPL30, RPL31, RPL32, RPL34, RPL35, RPL35A, RPL36, RPL36A, RPL36AL, RPL37, RPL37A, RPL38, RPL39, RPL3L, RPL4, RPL41, RPL5, RPL6, RPL7, RPL7A, RPL8, RPL9, RPLP0, RPLP1, RPLP2, RPS10, RPS11, RPS12, RPS13, RPS15, RPS15A, RPS16, RPS17, RPS18, RPS19, RPS2, RPS20, RPS21, RPS23, RPS24, RPS25, RPS26, RPS27, RPS27A, RPS27L, RPS28, RPS29, RPS3, RPS4X, RPS5, RPS6, RPS7, RPS8, RPS9, RPSA, RSL24D1, UBA52
Column: elife-70989-fig6-data1.xlsx-Figure_6-source_data_1-KEGG_RIBOSOME
Caption: Source data for Figure 6

Genes (73): MRPL13, RPL10, RPL10A, RPL11, RPL12, RPL13, RPL13A, RPL14, RPL15, RPL17, RPL18, RPL18A, RPL19, RPL21, RPL22, RPL23, RPL23A, RPL24, RPL26, RPL27, RPL27A, RPL28, RPL29, RPL3, RPL30, RPL31, RPL32, RPL35, RPL35A, RPL36, RPL36A, RPL36AL, RPL37, RPL39, RPL4, RPL41, RPL5, RPL6, RPL7, RPL7A, RPL8, RPL9, RPLP0, RPLP1, RPLP2, RPS10, RPS11, RPS12, RPS13, RPS15, RPS15A, RPS16, RPS17, RPS18, RPS19, RPS2, RPS20, RPS23, RPS24, RPS25, RPS26, RPS27A, RPS27L, RPS3, RPS4X, RPS5, RPS6, RPS7, RPS8, RPS9, RPSA, RSL24D1, UBA52
Column: elife-70989-fig6-data1.xlsx-Figure_6-source_data_1-Unnamed_4
Caption: Source data for Figure 6

Genes (109): ALCAM, CADM1, CADM3, CD2, CD22, CD226, CD274, CD276, CD28, CD34, CD4, CD40, CD40LG, CD6, CD80, CD86, CD8A, CD8B, CDH1, CDH15, CDH2, CDH3, CDH4, CDH5, CLDN1, CLDN10, CLDN11, CLDN14, CLDN15, CLDN16, CLDN17, CLDN18, CLDN19, CLDN2, CLDN20, CLDN22, CLDN23, CLDN3, CLDN4, CLDN5, CLDN6, CLDN7, CLDN8, CLDN9, CNTN1, CNTN2, CNTNAP1, CNTNAP2, CTLA4, ESAM, F11R, GLG1, ICAM1, ICAM2, ICOS, ICOSLG, ITGA4, ITGA6, ITGA8, ITGA9, ITGAL, ITGAM, ITGAV, ITGB1, ITGB2, ITGB7, ITGB8, JAM2, JAM3, L1CAM, MADCAM1, MAG, MPZ, MPZL1, NCAM1, NCAM2, NECTIN1, NECTIN2, NECTIN3, NEGR1, NEO1, NFASC, NLGN1, NLGN2, NLGN3, NRCAM, NRXN1, NRXN2, NRXN3, OCLN, PDCD1, PDCD1LG2, PECAM1, PTPRC, PTPRF, PTPRM, PVR, SDC1, SDC2, SDC3, SDC4, SELE, SELL, SELP, SELPLG, SIGLEC1, SPN, VCAM1, VCAN
Column: elife-70989-fig6-data1.xlsx-Figure_6-source_data_1-KEGG_CAMS
Caption: Source data for Figure 6

Genes (38): ALCAM, CADM1, CADM3, CD4, CD40, CD40LG, CD6, CD80, CD86, CLDN10, CLDN15, CNTNAP1, CTLA4, ESAM, F11R, ICAM2, ITGA9, ITGAM, ITGAV, ITGB1, JAM2, JAM3, L1CAM, MAG, MPZL1, NCAM2, NLGN2, NLGN3, NRCAM, NRXN2, PTPRM, PVR, SDC1, SDC3, SDC4, SIGLEC1, SPN, VCAM1
Column: elife-70989-fig6-data1.xlsx-Figure_6-source_data_1-Unnamed_15
Caption: Source data for Figure 6

Paper: PMC8589447
